Paper: PMC4960118
Source: Rummagene, which extracts columns of genes from supplementary tables. Genes are given as human symbols even where the study used another organism, and not in the table's order.

Column: 10616_2014_Article_9819.nxml--Primer
Caption: (Promega, Madison, WI, USA) in Mastercycler Gradient PCR machine (Eppendorf, Hauppauge, NY, USA). Approximately **1**  Primer sequences, product sizes and the annealing temperatures used in the reverse transcriptase PCRGAPDHCD38SCA-1CD105CD73SLAMF1CD133CD90
Genes (7): SLAMF1, THY1, CASP3, CD38, NT5E, PROM1, GAPDH
